Gene lists read by software from the paper's tables and supplementary files (Rummagene). Names were converted to human gene symbols, whatever the organism studied; row order is not kept.

Genes (6): PHC3, ZNF81, LCOR, RASA2, MYSM1, NKTR
Column: 9031723.f3.xlsx-AC117383_1-Gene_Symbol
Caption: Table S3: correlation analysis between candidate lncRNAs and mRNAs  Click here for additional data file

Genes (234): CDYL2, TSTD2, C9orf152, SH3BGRL3, PRLR, DCAF5, LNPEP, ATP5MF, SLC7A13, CDC42BPB, TRIM3, MICAL2, SIDT1, SCAF11, KCNH1, ZNF619, INPP4B, YBX1, MON2, WDFY3, FOXC1, RALGAPA1, UQCRH, PSMG4, GPR3, COX4I1, TRIP11, LRBA, ERI2, SPG11, SLC2A10, PTPN13, ERGIC1, RABEP1, SLC35A3, ZNF91, SLX4IP, OTOR, WDR31, FRYL, CORO2A, SLX4, UEVLD, UQCRHL, TSPAN33, LCOR, KLHDC3, ARFGEF3, KIF3B, RAB30, ATP7B, APC, POLR2F, TOM1L1, ZNF701, FITM2, ATG16L1, ACER2, SERINC5, MINDY2, TOGARAM1, SEC16A, ARHGAP32, EIF5A, ABCC11, TAB3, NPNT, CTNNA1, ELMOD2, SMIM14, SEMA3C, DPP8, PHF20, MSI2, DGUOK, TAOK1, RAPGEF6, SLC24A1, NEDD4, PRKG1, MARVELD2, UBALD2, PBX1, TP53INP1, BAZ2A, IL6ST, AR, CHD6, NUDT4, CT83, SRARP, AHNAK, ZNF678, ANKRD50, RALGPS2, WDR77, MYO5C, RHEB, RASEF, TAFA3, SPATA13, PLOD3, SPTLC2, ZFYVE26, DNAH5, SEL1L, ERI3, KAT6B, LNX2, CHD8, CCNT1, SLC26A1, DTWD2, USP40, CHST15, MAGOH, PDCD5, DOP1B, ERP44, STAM2, SLC39A9, TPO, SHTN1, CRNKL1, MIIP, CERT1, CMC4, CDK2AP1, ALDH6A1, KIAA2013, SPDEF, WIPF2, SYNJ2BP, SLC38A1, ATP5MG, UBR1, TMEM39B, EXOC6, PLEKHF2, RAB19, GALNT10, EPB41L5, NDUFS5, ABCA12, EIF5AL1, ARHGEF38, RAB27B, LIMA1, KIAA0825, CCNQ, EHMT1, WWP1, SKIC3, APPL2, ADGRV1, TANC2, RALGAPB, TUBA4A, HECTD4, MDH1, C9orf40, RAD50, RREB1, FAM161B, GIGYF2, AFF1, ELAC1, CCDC125, PARD3B, TOB1, CALR, ACYP2, CEBPB, KIF16B, MALSU1, TMEM184C, FEM1C, ARID2, FRS2, ZBTB42, SLC24A2, ATOSA, HCAR1, TOMM5, NCAM2, DAAM1, TRIR, PANK3, LDHB, TMEM135, NEK5, SLC4A8, FNIP1, MRTFB, BRI3, REST, FAM151B, ADCY6, ARFIP1, SNRPA, KIAA0232, SPOPL, GSTCD, SP1, UTP11, FYCO1, HIF1AN, ZFYVE16, HPX, GRPR, KLHL28, MFAP3, RASA1, CERS6, ZBTB37, KATNIP, HACD3, RBM47, AFF4, SHISA6, FMN1, CSTB, CCNG2, PDPK1, ERBB3, GOLGA1, DIP2B, ABAT, PRDX4, TXNDC12, GREB1L, VPS13B, LMBRD2, VEZF1
Column: 9031723.f3.xlsx-AC144450_1-Gene_Symbol
Caption: Table S3: correlation analysis between candidate lncRNAs and mRNAs  Click here for additional data file

Genes (24): ZNF254, ZNF557, ZNF431, ZNF625, ZNF397, ANKRD26, ZNF681, ZNF594, ZNF708, CBFA2T2, PCF11, ZNF253, ZNF558, GUK1, ZNF709, ZNF430, ZNF791, ZNF493, ZNF675, ZBTB26, KRABD2, SUGP2, LRIG2, ZNF91
Column: 9031723.f3.xlsx-RP11-15H20_6-Gene_Symbol
Caption: Table S3: correlation analysis between candidate lncRNAs and mRNAs  Click here for additional data file

Genes (50): ZNF81, TMEM208, ATXN1, NDST1, TTBK2, MYO9A, PSMG1, EIF5A, TRIO, MINDY2, PRDM2, PDCD5, MYSM1, CIAO2B, MAPKBP1, HMBOX1, FAM168A, REL, PPIA, BOLA3, SLC35B1, PDCD2L, DDX39A, ASH1L, ATP5MK, ALG3, KIRREL1, ZSCAN20, NBEAL1, ZBTB37, SNX29, GEMIN6, ZNF221, MARF1, KMT2A, KIF27, ZNF827, TALDO1, HERC1, SRRM2, POMP, POP7, RAB5IF, ATP6V1F, ZKSCAN8, CMC2, CREBRF, ATP5F1C, NUTF2, PARD3B
Column: 9031723.f3.xlsx-ATXN1-AS1-Gene_Symbol
Caption: Table S3: correlation analysis between candidate lncRNAs and mRNAs  Click here for additional data file

Genes (257): ZNF709, PGLYRP2, GRIK4, TSLIG3A, PSAT1, AMZ1, KARS1, KDM4B, ENO1, NPAS1, JADE2, SPTBN4, SEMA3B, WWP1, CSNK1G3, ERP44, STC2, PSME4, RAI2, TCEAL1, SYTL4, TMEM26, CST9L, PGR, CLSTN2, IGDCC3, CHAD, CELSR2, PDK1, MED13L, KCNK15, APBB2, NCAM2, SIAH2, CDC123, NRIP1, ABRACL, SFXN2, ACER2, TIGD6, VAV3, DCPH1, CPLX1, CACNA1D, RAB11FIP3, SYTL5, FGD3, KIF12, DNAL1, ESR1, AFF3, SLC39A6, ZNF44, FRMPD2, ARL3, PARD6B, HHAT, GATA3, CXXC5, APH1B, UCK2, CBX2, UGCG, PLPPR3, LMO4, SUSD3, NAT1, MSANTD3, MPHOSPH6, MAPT, CFAP69, SOX11, ZNF763, LMX1B, MEMO1, GPR139, ERICH3, PRDX4, ELOVL2, ACTR3, GFRA1, EVL, CCDC74A, RTN4RL1, RLN2, AGBL2, BCL2, PALM, BHLHE40, KCMF1, MAGED2, GREB1, SLC7A13, FOXN1, USB1, CCDC30, RGS22, TUBA3E, IFT140, PLIN5, LAD1, ZNF552, PCBD2, RABEP1, INSYN2A, INPP4B, TMEM123, SMCO4, CPEB2, CENPN, ADCY9, TBC1D9, AZU1, WNK4, CMYA5, CST9, FGFR3, ZNF442, ZNF776, RERG, EXOC6, EZH1, CCDC74B, TRIM66, TNFRSF21, ANKRA2, NKAIN1, ECE2, ELP2, XPC, KIAA0232, KCNH1, RALGPS2, TTC8, DNALI1, EMX1, WDR93, FLNB, CA12, SLC16A6, RUNDC1, NOVA1, SLC24A1, TPRG1, ANXA9, ZSCAN32, ABAT, DEGS2, RAB6C, MINDY1, PYY, MS4A8, PREX1, ASB13, MAG, A2ML1, PDSS1, DNAAF19, DNAAF1, CMC2, PCP2, TPBG, IRS1, LYPD6B, MNMIP1, NXPH3, SLC35E2B, ZNF441, IL6ST, TRIM45, UGP2, DNAJC12, TTC36, ABCA3, AGR3, LONRF2, TPSG1, KRT37, PDIA6, ODC1, PRKAB1, FSIP1, ZMYND10, FRS2, HMGB3, GRPR, LRRC56, FAM161B, PCSK4, GAMT, ZNF92, SLC22A5, MYOZ3, DRC3, TRAK1, BCAM, BSN, MLPH, IGFBP4, FAM241A, ARSG, PPM1J, ZNF497, CACNA2D2, GLUL, MBOAT1, TTC39A, ZNF703, NPY1R, NRBF2, MYB, PFKP, RIMS4, TADA2B, THSD4, CCDC170, TMEM229B, ATRIP, GSDMC, BTRC, SEMA3F, SCUBE2, TLE3, SEPSECS, ADCY1, RAMP1, RBM24, ACOT4, MCCD1, NXNL2, TTLL4, ACADSB, SRD5A1, IGFALS, SRARP, PTGER3, DOK7, TRH, SPEF2, MRTFB, HDAC11, ABCD3, SLC19A2, LYPD6, PDZK1, DESI1, C5AR2, ACBD4, ZNF587, PLEKHD1, UBXN10, WDR19, KLHDC1, KCNJ11, ZNF396, IGF1R, CELSR1
Column: 9031723.f3.xlsx-ELOVL2-AS1-Gene_Symbol
Caption: Table S3: correlation analysis between candidate lncRNAs and mRNAs  Click here for additional data file

Genes (126): CACNA1D, PSMD7, GLIPR1L2, EMC8, GARNL3, TBC1D7, CIMIP6, ZNF396, JPT1, SLC7A5, AURKA, PSMA4, ZCWPW2, CFAP20, KPNA2, SPATA4, VAMP2, CFAP69, CENPN, PTPRT, RAN, C5, KARS1, DNAJB11, CYBRD1, TUBA1C, CIAPIN1, ZNF395, PEDS1, CFL1, UBE2C, ZFAND4, ZNF491, EFCAB6, DNAJC27, ULK4, NEK11, ALDH6A1, NUP93, CHAC1, VAC14, HDIP1, ZFP14, GTF2IRD2, CBX7, FAM227B, ORC6, NIP7, KBTBD3, CMC2, EPHX2, FAM47E, KLHDC1, DCDC1, MTFR2, UTP4, CFAP70, CIAO2B, NEK10, TMEM232, ZC3H6, TTC23L, LRRC59, BIRC5, DNAI4, PNP, CTDSPL, EIF2S2, MYBL2, CCNE1, CCDC30, CYB5D1, CCT5, SNRPA1, RBM5, RAB5IF, NOSTRIN, NICN1, CARF, PHYHD1, CALCOCO1, SPATA6, SPEF2, BBS5, NUTF2, ZMYND10, STIP1, LZTFL1, CIPC, ALG3, ZBTB4, LRIG1, CFAP43, DNAH7, NISCH, ZNF445, DYNC2H1, TMEM208, CRY2, TROAP, BBOF1, ZNF546, CATSPERE, UBE2S, LRP8, VIPR1, PSMD12, DIXDC1, NME5, USB1, HEMK1, ZNF619, PSMA7, DNAI7, CDC20, PARP3, ECE2, PSMD14, WDR19, FAM161B, UBXN10, CENPA, KIF13B, CCNB2, SHCBP1, DRC3
Column: 9031723.f3.xlsx-ITGA9-AS1-Gene_Symbol
Caption: Table S3: correlation analysis between candidate lncRNAs and mRNAs  Click here for additional data file

Genes (733): TOM1L2, SEMA3F, ORC6, ATOSA, TTBK2, STC2, WDR31, ETFBKMT, L3MBTL1, MTX3, ZNF568, ACER2, BANF1, MYL12A, ZNF792, PLIN5, ATG14, NDUFA9, DPP8, AHSA1, ZZEF1, NBPF10, SPDYE5, FNIP1, NICN1, PTTG1, BLTP1, GAPDH, SHTN1, SEC31B, UEVLD, SERPINH1, SENP7, KIAA1328, GPATCH8, ANKRA2, ZXDA, ZNF589, C11orf42, PPM1G, RABEP1, HECTD4, GOLGB1, CEP290, SPEF2, GNRHR, DDI2, SLC39A6, PARD3B, EFCAB13, ZFYVE26, MINDY1, RAPGEF6, DNAI7, ADSL, MDM4, CBR3, ANKRD12, MAGI3, CACNA1D, TMEM161B, LZTFL1, SSBP1, CPEB3, NXNL2, SRRM2, CDK4, PAN2, ZNF552, RPN1, ABT1, SEC13, CCP110, ASH1L, ASB14, PLOD1, GSTP1, ACTB, DCAF16, UBE2S, NBR1, CPNE2, MRPS5, KANSL1, ICE2, NDUFS5, CCNE1, RAP2B, PIR, GFRA1, DENND4C, KMT2C, ACTR8, ARSG, FSCN1, ST8SIA6, SP1, ADCY9, RPP40, MRTFB, MTFR2, ZNF141, SNX3, ECE2, PCF11, POLI, TOGARAM1, HIP1, PARD6B, XIAP, FAM161B, UVSSA, EIF5B, NISCH, AR, AGAP5, CRAMP1, ATG2B, RGS22, TMF1, KRABD2, IKZF5, HECTD2, KAT6B, WAPL, CA12, OST4, SLC22A5, FYCO1, SMG1, TAF1, TOMM22, TRPM7, MIDEAS, CIAO2B, DNAJC27, MAPT, RREB1, ZNF844, GNG5, PSAT1, MCUR1, KATNIP, PBRM1, DNAH5, DICER1, GLYR1, ADCY6, ZNF442, OTUD7B, RERG, ZNF417, RBM6, PEDS1, PPIP5K2, SMCR8, AFF4, DDX39A, TBC1D12, KCND3, CHAC1, TRIM52, DELE1, PDCD6IP, IFT140, PLXNB1, ZNF516, ZNF619, TASOR, THSD4, ADCY1, PRDX4, ELOVL2, PSMB2, WWP1, RAB30, PDZK1, RALGPS2, ZNF655, ZNF493, ZSCAN20, MRPL18, TRIM23, MYOF, KMT2E, LSM2, SRM, AGBL2, BBOF1, AFF3, VPS39, TSSK4, UTP14C, NUTF2, EXOC6, ZNF483, TAS2R3, ARHGEF12, CEBPB, PSMG1, RRP36, WDR6, CSNK2B, PCBD2, UBALD2, ATRX, CFAP43, BSN, RALGPS1, RPS7, RANBP1, UQCR10, CMYA5, ZNF621, LMX1B, ABRACL, SREK1, AKAP9, ZBTB41, INTU, SCAF11, ZNF585A, C3orf18, CFAP44, HEBP2, RAB5IF, IGF1R, UBN2, C18orf21, HIF1AN, PRKAR2A, ACTR3, CDK17, ARID1A, NUDT12, CEP120, HTT, COX4I1, MRPL11, LRIG1, ALG10B, FAM193A, QRICH1, FAM89B, LCOR, CGGBP1, RFX7, ZNF780B, ZNF620, CALCOCO1, CFAP57, CHDH, HEATR5B, CLK4, ATP5MC3, ARHGAP35, REST, CHD2, PSMA3, PLEKHA7, NEK9, ZSCAN32, ZNF740, SF3B5, ESR1, ENTPD5, PDCL3, RPF2, TAS2R4, PGR, ZNF585B, TMSB10, ULK4, MYO15B, MST1, TUBB, MPP7, ZBTB26, WDR11, MYSM1, ITPR1, MOSMO, TTC23L, PDSS1, PHOSPHO2, RCOR3, DNAJB14, BOD1L1, TTC14, GUK1, ZNF546, DCDC1, S100A11, GCC2, ZFP14, TPCN1, UHMK1, SLC35E2B, ZNF500, ERP44, PSMB5, SRPRB, OGA, EPB41L5, TSLIG3A, PSMB7, ZC3H6, KARS1, TCP11L2, ZNF445, ZBTB37, WDFY3, POLR2F, NUDT16, RBM39, ZMAT1, RUFY2, DDOST, UBE2C, CALR, NR2C2, ATXN7, TMEM26, FRYL, USB1, MRPS24, GLI3, TRIM66, CSAD, MASP2, BRD8, SNRPG, PPIB, GLUD2, ERBIN, HSD17B10, SLX4IP, CIPC, YBX1, IKBKB, MAPKBP1, LENG8, SUGP2, SLC26A1, ZKSCAN8, ATRIP, BHLHE40, TRPS1, NDUFB3, TBC1D9, PIK3C2A, EPG5, ZNF573, SPOPL, ATP5MG, APH1B, BTRC, PRADC1, ZC3H13, SMARCC2, RTL8C, ZNF169, KIF12, COX7B, ZNF396, KDM3B, ZFX, SLF2, RNF123, LAD1, ALDH6A1, MRPL47, SPATA13, CPEB4, TIMCC, HSPE1, TBPL1, BDP1, ANKRD30A, SMCO4, SIN3A, DNAAF1, GREB1, CDK2AP1, TTLL3, TTC21A, TUBA1C, BBLN, YTHDC2, HAUS3, TMEM258, COX5B, HCAR1, RTL8B, SETD2, CCDC191, CCDC30, MSANTD3, CREBBP, CPEB2, CSNK1G1, UGCG, NAA10, ARID4A, POLN, MYO5C, GSTCD, CMC2, SYNGAP1, LMBRD2, ZKSCAN1, BTBD8, MARF1, HDDC2, NKTR, COX6B1, POLK, GTF3C6, PSMB4, MINDY2, EP400, KCMF1, ZNF785, HIPK3, ATE1, CCDC66, PSMC1, DYNC2I1, OGT, WDR27, SH3BGRL3, ATP5F1E, PHF5A, RALY, SPATA46, RALGAPA1, FLNB, ANKRD31, JADE2, XPC, EMC8, HAPLN3, ZNF236, TRIM44, CFL1, NPEPPS, CSNK1G3, SKIC3, DNAJB11, ZNF763, NCOR1, CHD6, ENO1, NEK5, MFSD2B, DDX17, CFAP20, RBM47, CCDC39, HERC2, FKBP1A, NF1, CLASP2, TAB3, FMN1, KLHDC1, SLC16A6, ZSCAN29, REL, ATP5F1C, BBS1, CCT6A, ANKMY1, INPP4B, N4BP2, MIGA1, AKAP10, DNAH7, NDUFB11, NRIP1, IGSF9B, CCDC158, ACADSB, PSMA7, KIAA0825, EFCAB6, KLHL11, DOCK1, VPS13B, DCAF1, MRPL2, TRIR, PSMB1, GIPR, GPI, SEMA3B, CDC20, KXD1, RTL8A, SEC61B, CCNQ, DNAH1, ZNF791, ARFGEF2, ITGB1BP1, SEPSECS, NHLRC3, UTP11, RASEF, IQCH, UQCRH, MRPL37, CCDC125, FSCN2, IP6K1, UFD1, SNRPF, ZNF625, AVEN, SNRPC, PATJ, TBC1D7, SF3B6, CCNT1, MAP3K1, CTU2, PRICKLE4, ALG3, NDUFA6, EZH1, KIAA0232, PFDN2, C5AR2, TXNDC12, JPT1, KIF3A, DCP1A, CSTB, TMEM208, SNRPA1, PXK, IMPG1, KIAA1143, FAN1, NOPCHAP1, ERBB4, ATP1B3, CARF, APBB2, ZNF281, APPL1, NCOA2, UQCRHL, TSLIG1, NEK4, PSMD14, PSMA4, MAST4, ZNF44, RAD50, BOLA3, ARID2, NBEAL1, ADAMTS15, CASZ1, CREBRF, PRRT2, AP1AR, ACOT9, SYDE2, ZMYND10, TRAK1, LRBA, LSM10, SLMAP, PAN3, SPDYE1, AKAP11, LONRF2, CHIC1, ZNF33A, FBXO38, IRS1, TOMM5, ZBTB4, SEC61G, SCNM1, RNF111, MAT2A, PROSER3, ZBTB40, KANSL3, MEMO1, ANKS1B, PHC3, CAPS2, ZNF441, SUSD3, PPIA, PPP1R14B, PGPEP1, SACM1L, PDPK1, ZNF721, NDUFA12, GIGYF2, NBPF3, ZNF587, AFF1, FAM13B, FRS2, RBM5, ZNF717, BCL2, MADD, USF3, CCDC167, EPCAM, PREX1, ZNF224, SYTL4, PSMA2, DESI1, TSC1, MED27, GATA3, DMXL1, GON4L, CYCS, CFAP69, CCDC170, PPP4R2, SPIN3, BAZ2A, ZNF81, ZNF776, PPIP5K1, IL6ST, TLE3, PDHA1, SFMBT1, KDM4B, FRMPD2, NUDT8, H4C16, FAM234B, KCNH1, HERC1, ARPC5L, ZFC3H1, ABAT, BCLAF3, GALNS, NUDT5, PRLR, DENND6A, MRPS17, LSM6, BRWD1, FOXA1, CNST, CHD1, HEMK1, ZNF497, WDR19, DNAJC16, RUNDC1, CENPW, MAGOH, NEK10, CELSR2, FBXL2, RPP21, CFAP70, SLC24A1, AHNAK, MRPS15, TP53BP1, NUDT1, USP19, WDR93, SCUBE2, CKLF, PDCD5, PTMA, ABCD3, BID, UBXN10, DNAL1, COX5A, MNMIP1, C2CD5, ZNF197, CELSR1, TNRC6A, ACVR2B, HMGA1, CTC1, UXT, MED13L, MDH1, TAF1L, TALDO1, SPICE1, EFHC1, DGUOK, MAGI1, RAD54L2, UBE3B, ASB16, ZNF214, STH, CDC123, PFN1, TXN, ZNF594, NOP10, SPG11, MYB, BRI3, MON2, KIF27, LIMD1, TENT2, MLPH, MRPS9, ZNF397, RICTOR, FTL, PRDX5, ZNF665, STK36, BUD31
Column: 9031723.f3.xlsx-FLNB-AS1-Gene_Symbol
Caption: Table S3: correlation analysis between candidate lncRNAs and mRNAs  Click here for additional data file

Paper: PMC7204353 (part 2 of 2)
